Paper: PMC7081234
Source: Rummagene, which extracts columns of genes from supplementary tables. Genes are given as human symbols even where the study used another organism, and not in the table's order.

Column: 41467_2020_15315_MOESM3_ESM.xlsx-ST1_BROCAgenes-Gene
Caption: HRD and response, we performed OncoPanel targeted sequencing for 447 cancer-related genes (Supplementary Table **1**)  Supplementary Tables 1-4 and 7
Genes (84): TP53, MSH2, RECQL, RAD51B, XRCC2, BARD1, XRCC4, RIF1, MAD2L2, CHEK1, FANCF, MRE11, BABAM2, GEN1, FANCA, E2F1, CDH4, RINT1, RAD51D, DDB1, UBE2T, PIK3CA, FANCC, XPC, WRN, CHD4, PRKDC, BAP1, RAD51C, HELQ, BRCA2, ERCC6, CDK12, XPA, ERCC3, SLX4, XRCC6, ERCC5, BRCA1, ID4, FANCE, BLM, ERCC4, POLD1, PAXIP1, NEIL1, SMARCA4, FANCM, ERCC2, PMS2, ATM, ABRAXAS1, PARP1, MSH6, BRCC3, PALB2, UIMC1, TP53BP1, PPM1D, FANCB, CHEK2, USP28, LIG4, XRCC3, BRIP1, NBN, ERCC1, DCLRE1C, RAD50, RB1, RBBP8, XRCC5, PTEN, FANCI, EZH2, BABAM1, ATR, TOPBP1, POLE, FANCL, POLQ, FANCG, RAD51, MLH1

Column: 41467_2020_15315_MOESM3_ESM.xlsx-ST1_ONCOPANELgenes-HUGO_SYMBOL
Caption: HRD and response, we performed OncoPanel targeted sequencing for 447 cancer-related genes (Supplementary Table **1**)  Supplementary Tables 1-4 and 7
Genes (443): ERCC3, NR0B1, ABCB11, YAP1, RB1, MLH1, ERBB4, BRCA2, TP53BP1, SMO, CDK6, MECOM, TSHR, MCM8, SLX1B, POLQ, STAT6, GBA1, EME1, CDKN2C, EWSR1, RAD21, CTNNA1, FGFR1, CRLF2, EP300, CALR, KIF1B, FOXL2, FGFR4, MUS81, FANCG, APC, B2M, SRY, EGFR, BRCA1, STK11, TMPRSS2, MLH3, SMARCA4, NSD3, PRKCI, DDB2, FAAP100, AKT1, PDGFRA, SLX4, SOS1, ENG, ERCC6, EXT2, CIITA, JAK3, LMO1, MAX, TFE3, KDR, CDH1, HELQ, RUNX1T1, SBDS, STAT3, CD79B, FGFR2, CXCR4, RNF8, EXT1, KIT, BABAM2, FANCB, GATA4, GALNT12, SLX1A, AURKA, PNKP, XRCC4, CASP8, POT1, MAPK1, IKZF1, MSH6, CCND2, ETV5, SOX2, FAH, FAAP24, TAL2, EGLN1, XPA, MAP2K1, TCF7L2, KAT6A, TCF3, PRKDC, BMPR1A, MAP2K2, FAN1, CBFB, TET1, MET, IGF2, GLI1, NRG1, RUNX1, NEIL3, KLF2, SLC34A2, BCL2L1, DICER1, H3C3, SETD2, PHOX2B, FANCM, MUTYH, DIS3, BCL2, TRIM37, DCLRE1C, CDKN2B, FANCE, XRCC2, KMT2D, USP28, RHOT1, USP8, SH2B3, SS18, NFKBIA, TRAF7, CEBPA, SETBP1, EPCAM, POLE, FLT1, KMT2A, TRAF3, FANCC, BRD4, MBD4, AKT3, XRCC3, NTRK2, NF1, SPOP, RAC1, RHBDF2, RBM10, CHEK2, KDM6A, BRAF, AR, H3-3B, MYD88, MGA, PIM1, MYBL1, SF3B1, CARD11, REL, MYCN, BCORL1, SMAD2, MRE11, RHOH, SDHD, U2AF1, NTRK3, PTPN14, MDM4, RASA1, MSH2, OGG1, XPC, RAD52, RAD51, NEIL1, ZRSR2, NECTIN4, PIK3C2B, PHF6, GREM1, MYCL, CYLD, KAT6B, PML, ID4, PDCD1LG2, NEIL2, ERCC4, ERCC5, FANCD2, ASXL1, UIMC1, SDHA, MAP2K4, NOTCH2, RINT1, PIK3R1, ARID1A, HMBS, FANCL, TNFAIP3, ELOC, CHEK1, AXIN2, PMS2, DDB1, BUB1B, ABRAXAS1, RPTOR, HRAS, RET, NPM1, HABP2, CCND1, GEN1, MEN1, RAD50, EZH2, MYC, NFKBIZ, ATM, CDK8, CDKN1C, BRD3, PTK2B, RNF43, DDR2, H3C2, SLC25A13, BCOR, JAK1, BCL11B, PTEN, NT5C2, ERBB3, FAT1, TAL1, TSC2, RAD51C, CD274, NTRK1, TP53, SUZ12, RSPO3, PTPN11, POLB, PAXIP1, RARA, ARHGAP35, HFE, MPL, IDH2, CSF3R, NSD2, ERCC1, PPM1D, CDK12, ZNRF3, BABAM1, XRCC6, ERG, TLX3, KCNQ1, EXO1, SDHC, PDGFRB, CTNNB1, AXL, SMARCB1, DOCK8, ELANE, GATA2, SDHAF2, ROS1, ESR1, LIG4, CDKN2A, GPC3, PIK3CA, ARID2, FLT3, GLI2, PPP2R1A, XRCC1, RHOA, MYB, MCL1, HNF1A, AKT2, LMO2, FLCN, JAZF1, CREBBP, NKX3-1, NOTCH3, SOX9, IDH1, NOTCH1, CDKN1A, SMAD4, SMARCE1, PRDM1, BCL2L12, UBE2T, PMS1, BARD1, NF2, WAS, DIS3L2, TDG, MAFB, KRAS, RIF1, CRTC1, VHL, QKI, UROD, ZNF217, FAAP20, RELA, NBN, AURKB, GNAQ, RECQL4, BCL6, RAD51D, CDKN1B, ATRX, ERCC2, POLD1, PPARG, JAK2, RAF1, XRCC5, NFE2L2, KEAP1, ALK, BLM, ITK, SMC3, ATR, FANCI, ETV6, CTCF, PRKAR1A, TET2, ID3, PBRM1, KDM5C, STAG2, MTA1, MEF2B, IGF1R, GATA3, NSD1, CDK4, DNMT3A, PALB2, BRIP1, SDHB, SOCS1, VEGFA, CDC73, TMEM127, RICTOR, DMC1, KLLN, GATA6, CCND3, BRCC3, FH, TERT, ERBB2, CDH4, RIT1, FANCA, XPO1, CBFA2T3, SH2D1A, FLT4, POLH, MAP3K1, ABL1, ETV4, CIC, CTLA4, PRSS1, DKC1, MITF, ACVR1, H3-3A, PRF1, CRKL, PRKN, FUS, MAF, COL7A1, ARID1B, FAS, ARHGEF12, MTAP, CBLB, ETV1, PAX5, BAP1, NRAS, FBXW7, GNAS, HOXB13, TENT5C, NFKBIE, GNA11, RSPO2, MED12, RPA1, MDM2, SUFU, SERPINA1, FOXA1, DAXX, PTCH1, RHEB, NTHL1, MTOR, NKX2-1, TOPBP1, CBL, FANCF, KLF4, SRSF2, ARAF, RAD54B, RBBP8, FGFR3, WRN, CCNE1, CUX1, IL7R, KDM5A, TSC1, WT1

Column: 41467_2020_15315_MOESM3_ESM.xlsx-ST1_ONCOPANELgenes-Intron
Caption: HRD and response, we performed OncoPanel targeted sequencing for 447 cancer-related genes (Supplementary Table **1**)  Supplementary Tables 1-4 and 7
Genes (60): FGFR1, YWHAE, ERG, NUTM1, PML, BRAF, ROS1, CBFB, NTRK2, CRTC1, ABL1, FOXO1, FGFR2, CIITA, BCL6, RET, FGFR3, ETV5, ESR1, NTRK1, NUP214, ETV4, PPARG, PHF1, PDGFRA, MYBL1, RUNX1, RSPO3, NRG1, SLC34A2, WWTR1, ALK, ETV6, NTRK3, KMT2A, MYB, SS18, JAK2, PDGFB, NCOA2, FIP1L1, RELA, PDGFRB, MET, CIC, NR4A3, TP53, TMPRSS2, NPM1, SUZ12, YAP1, FUS, RAF1, NAB2, RARA, CRTC3, RSPO2, EWSR1, EGFR, BIRC3

Column: 41467_2020_15315_MOESM3_ESM.xlsx-ST1_Nanostring_IO360panel-Gene
Caption: HRD and response, we performed OncoPanel targeted sequencing for 447 cancer-related genes (Supplementary Table **1**)  Supplementary Tables 1-4 and 7
Genes (772): IL6, C1QA, TLR4, RSAD2, MAML2, MAP3K7, HK1, IKBKG, S100A8, IFIT2, TYMP, FPR1, CXCL5, SFRP4, SIRPA, CXCL1, TNFRSF10D, TNFSF13B, VSIR, GPSM3, CXCR2, KDR, CSF1R, VEGFA, PDK1, MPG, HEY1, HDAC5, SLC11A1, PIK3R1, PUM1, PLA1A, PALB2, SERPINB5, CYBB, P4HA2, ATF3, IRF9, STAT1, STAT4, PDCD1LG2, CXCR4, BRIP1, CXCL3, MS4A1, IL18, GBP4, RIPK2, DUSP2, ICAM1, CX3CL1, OASL, CXCR6, TGFBR2, ENO1, CCND1, IHH, BID, LCK, LAIR1, PLA2G2A, SPIB, GMIP, FGF13, PSMB10, PNOC, PARP9, IRF5, NOS2, PDCD1, RRM2, CDKN1A, POLE, TBC1D10B, NFIL3, CDK1, IFNAR1, REN, FPR3, HIF1A, CHEK1, IFNA1, RASAL1, ITPK1, ENTPD1, HDAC4, S100A12, MAGEA4, IFIH1, TNFSF10, CXCL2, STK11IP, THBD, CSF1, IKBKB, LDHA, COL11A2, TNFSF4, CXCL6, TNFRSF4, CD69, SIGLEC1, ITGA2, LY96, FUT4, CRABP2, NLRC5, GLI1, BCL6B, CDH11, WNT7B, TBXAS1, CDKN2A, SFXN1, DNAJC14, ALDOC, IFI27, CD6, SERPINA1, RUNX3, CDKN2B, F2RL1, ITGAM, CXCL13, EIF4EBP1, RAD50, TBX21, CD163, WNT11, WDR76, ARG2, TREM2, NRDE2, IRF1, IL24, NOD2, PCK2, ICAM2, CXCL11, RB1, CCL21, LILRA5, NID2, THBS1, MS4A6A, GLUL, ICOS, FLT1, BMP2, CENPF, MXI1, MAGEC1, MMP7, ARID1A, OLFML2B, IFIT1, RAD51C, RAD51, TLR7, IL11RA, TP53, COL6A3, WNT5B, RICTOR, MAPK10, PSMC4, BAMBI, PALMD, MS4A2, FAP, TIGIT, PFKM, TNFRSF11A, PDZK1IP1, JAG1, E2F3, CCL18, TNF, HAVCR2, MTOR, CD7, CD27, VCAM1, APLNR, CD28, IL7R, WNT5A, FAS, CD2, BNIP3L, TNFRSF11B, NCAM1, DDB2, CD8A, CD276, BRD3, AREG, TNFRSF14, CES3, CSF3R, CD14, DTX3L, SH2D1A, OGG1, JAG2, IRF4, TWF1, IFT70A, CCL13, ATM, SIRT1, IL10, C5, RIPK3, EXO1, SNCA, CHUK, STAT2, GZMH, TNFRSF10B, SYK, CASP9, FAM124B, IRF7, SLC16A1, IL15, MS4A4A, ADGRE1, JAK2, FANCA, PTPRC, DUSP1, HSD11B1, GUSB, NOTCH1, TNKS, PDGFB, FGFR1, C7, PTGER4, XRCC1, PMS2, PPARG, IFIT3, TGFB3, BNIP3, VCAN, ITGAE, FCGR1A, AKT1, TPI1, IRF2, DLL4, RAD52, MAGEC2, FSTL3, JAK1, FADD, KIR3DL1, ICAM5, PSMB9, SFRP1, CD58, CDH5, NFAM1, SLC7A5, PTCD2, CDC25C, CD36, NECTIN2, ADORA2A, CMKLR1, ERCC3, IL17A, ERO1A, SIGLEC5, PVR, VEGFC, CSF3, TGFB2, CD84, IFITM2, FZD9, SPP1, IGF2R, OLR1, RPL7A, APOE, MET, TNFSF8, A2M, SGK1, CD274, TNFRSF25, CDKN1C, GIMAP6, GLS, MAP3K12, BBS1, ABCB1, TDO2, CD1C, PARP4, TP53BP1, LYZ, CCL7, ADM, TMUB2, GZMK, PGPEP1, TAF3, AXIN1, JAK3, BCL2L1, BLK, HDC, PRR5, PTGS2, APH1B, GHR, IL2RG, LIF, APOL6, ITGB3, DUSP5, TLR3, KIR2DL3, ANLN, IL2RA, KIR3DL2, MRPL19, CD5, NFKB1, CPA3, RASGRF1, SOX10, PKM, BCL2, OAS3, UBA7, RPS6KB1, CD44, CCL14, LAG3, COXFA4L2, SDHA, GNG4, C1QB, CD86, PLOD2, TLR2, CLEC4E, TRIM21, GOT2, CD38, MAP3K5, SOCS1, CLEC5A, IFNGR2, TYMS, IL33, CSF2, BRCA2, CD40LG, BIRC3, B2M, FGF9, IL1A, ROCK1, PSMB8, C5AR1, KRAS, IFI35, MYC, CHEK2, GPC4, HCK, CEBPB, TNFSF9, CCNA1, SELP, WRN, CSF2RB, MKI67, PVRIG, TAP2, CXCL9, HMGA1, PPARGC1B, TLR1, GBP1, NLRP3, IL22RA1, RNLS, EIF5AL1, PIK3CA, CD3G, CD40, SBNO2, MFNG, DIPK2B, API5, CTLA4, SIGLEC8, CD3E, EIF2B4, MMRN2, ITGA6, FCN1, CD209, GBP2, CBLC, TNFAIP6, ZEB1, SRP54, CD79B, ULBP2, GOT1, CLEC14A, MLH1, GNLY, CXCL16, TNFRSF17, LOXL2, COL17A1, SMAP1, GZMA, CTSS, ITGA1, RIPK1, CXCL14, GIMAP4, KIT, ITGB8, RELA, BLM, IFNG, CEP55, FCGR2A, SPRY4, IFNGR1, CCR4, FANCD2, ESR1, NGFR, ITGAX, MSH6, TLR8, DEPTOR, TNFSF18, EOMES, KLRK1, RPL23, SELL, CDC20, CCL4, IL2, NFKBIE, CTNNB1, TRAT1, ELOB, CCL19, TLR5, CD96, NKG7, ANGPT1, TNFRSF8, HMGB1, PIK3R5, PTPN11, TRAF1, WNT2B, BAD, CASP1, GAS1, CX3CR1, FEN1, CXCR3, ID4, MMP1, HRAS, IFI16, C2, VEGFB, MAGEB2, NFATC2, STC1, IL1B, ARG1, IL11, TLK2, SERPINH1, CD70, SAMSN1, OAS2, OTOA, TCF3, CD8B, IL16, EDN1, MFGE8, BTLA, DEFB134, TBK1, CCL8, CDH1, GZMB, IRF8, DPP4, NOTCH2, HDAC11, SREBF1, PROM1, CCNO, PRF1, UBB, IER3, LY9, DTX4, POLQ, CASP8, IL18R1, NFKB2, CCL22, EGFR, POLR2A, ATR, CDK2, THY1, TLR9, PCNA, PIK3R2, MLH3, MICA, WNT10A, IL2RB, PRKAA2, SNAI1, COL4A5, LDHB, PRKCA, TFRC, UBE2C, RBBP8, DLL1, PIAS4, XRCC6, RBX1, OAZ1, LTBP1, LILRB4, LRRC32, SF3A1, CGAS, CD47, EIF2AK2, IDO1, IL12RB2, SIRPB2, CCL2, CD300A, IFI6, RPTOR, TAPBPL, TIE1, FGF18, SLC2A1, TNFSF12, RELB, RELN, MMP9, BATF3, SOX11, VTCN1, CD19, KLRD1, GZMM, AQP9, LAMA1, HDAC3, CCNE1, MYCT1, ARNT2, SLAMF7, ALDOA, COL5A1, FOSL1, ZEB2, IFITM1, GPR160, STAT3, EZH2, CCL20, LAMB3, G6PD, TSLP, ROBO4, FCRL2, TNFRSF10C, FCAR, EGR1, CEACAM3, ICOSLG, PIK3CG, CCNB1, TWIST1, NFKBIA, CCND3, INHBA, WNT2, ROR2, TNFSF13, LILRB2, TNFRSF1A, FZD8, CDH2, TGFBR1, MRC1, SMAD5, TMEM140, ERCC1, BRCA1, NCR1, P2RY13, APC, CXCL8, IL6R, TNFRSF9, MX1, FBP1, CTSW, NF1, PSMB5, ADAM12, CXCL10, SAMD9, ITGB2, ERCC2, CD247, CCR5, ITGAL, CD244, BBC3, S100A9, IL1RN, CTAG1B, CD4, RORC, LAMC2, IL4, DKK1, ERBB2, LILRA1, TGFB1, COL11A1, CASP3, CCL5, HELLS, COMP, TPM1, TNFAIP3, NEIL1, PRKACB, PARP12, UBE2T, MRE11, GLUD1, DNMT1, SHC2, TBP, OAS1, ZAP70, ABCF1, LTB, PARP1, CST2, LILRA3, RBL2, POLD1, TREM1, AXL, PDGFRB, SELE, CNTFR, MAGEA12, IL34, TNFRSF18, CCND2, ISG15, ICAM3, PRKDC, BRD4, IRF3, PTEN, FCGR2B, MSH2, PC, WNT4, TCL1A, MICB, MAGEA1, CD48, STING1, EGF, HES1, CCR2, PRLR, XRCC2, KLRB1, CDK6, DAB2, LGALS9, P4HA1, SLC1A5, BAX, FASLG, PFKFB3, MLANA, PRKX, PECAM1, TNFRSF1B, NRAS, CD74, BIRC5, MYD88, IL32, PDGFA, NT5E, TAPBP, H2AX, EPCAM, TICAM1, ITGAV, MELK, KIF2C, ANGPTL4, HERC6, MARCO, NECTIN1, ANGPT2, TAP1, PF4, CD68, HNF1A, EPM2AIP1, IL1R2, FLNB, ZC3H12A, NBN, KAT2B, FYN, TWIST2, ACVR1C, FOXP3, CD80, BCAT1, HK2, CXCL12, MAP3K8, IL10RA, CD79A, PIK3CD, XPA, CLEC7A, ITGA4, SOX2, IL21R, MGMT, WNT3A, CD3D, FCGRT, VHL

Column: 41467_2020_15315_MOESM3_ESM.xlsx-ST1_NanostringSpikeIns-Gene
Caption: HRD and response, we performed OncoPanel targeted sequencing for 447 cancer-related genes (Supplementary Table **1**)  Supplementary Tables 1-4 and 7
Genes (29): ATR, RBBP8, CDK1, SIRT1, MPG, ERCC1, CHEK2, PARP1, WRN, FANCD2, OGG1, XRCC1, MLH3, FEN1, RBX1, PRKDC, POLE, XRCC2, TP53BP1, XPA, ERCC2, RAD52, XRCC6, PCNA, POLQ, PALB2, CHEK1, TBK1, ABCB1

Column: 41467_2020_15315_MOESM3_ESM.xlsx-ST2_tCycIFHigResAb-High_resolution_imaging_antibodies
Caption: HRD and response, we performed OncoPanel targeted sequencing for 447 cancer-related genes (Supplementary Table **1**)  Supplementary Tables 1-4 and 7
Genes (6): CD4, KRT7, HLA-A, CD163, CD274, AIF1
